Paper: PMC12316906 (part 2 of 3)
Gene lists read by software from the paper's tables and supplementary files (Rummagene). Names were converted to human gene symbols, whatever the organism studied; row order is not kept.

Column: 41467_2025_62187_MOESM4_ESM.xlsx-Choroid-up_in_patient
Genes (197): ADH5, ANXA5, AP1S2, APP, ARL4C, ARL6IP1, ATP1B3, ATP2B1, ATP6AP2, ATP6V0E1, ATRAID, BACE2, BEX3, BOD1L1, BRD1, BST2, C9orf72, CACNG8, CADM1, CADPS, CALM2, CAT, CBLN1, CCDC91, CCPG1, CCS, CCZ1, CD9, CDKN1C, CFAP20DC, CHMP2A, CIMAP3, CLEC2A, CLU, CNPY2, COL9A1, COX11, CPE, CRELD1, CSRP2, DAD1, DLK1, DMD, DNAJA1, DPP6, DRAP1, DYNLL1, EEF1G, EIF4A2, EMC2, EMP2, ENO1, ENY2, ERH, ETFB, FAM3C, FOXK2, FOXN3, FTH1, FTL, GABARAPL2, GABRG2, GALNT12, GATD3, GINM1, GNAS, GNL3, GOLGA8B, GPM6B, H1-0, HACD3, HNRNPH3, HPS4, HSP90AA1, ID1, ID3, IFI27, IFI44, IFI44L, IFI6, IFT57, IGFBP2, ILF2, IRF9, ISG15, ISYNA1, ITM2B, KDELR1, KDELR2, KIF5B, KLHDC8B, LGMN, LMAN1, LMO4, LYPD1, MAPK10, MDK, MEST, MGST3, MORF4L2, MRFAP1, MRPL3, MYL12B, MYL6, NAT14, NCAM1, NCK2, NDN, NDUFC2, NES, NR2F2, NRP2, NUDC, OFD1, OLFM3, OSTC, P4HA1, PAX6, PCDH7, PDAP1, PEG3, PEX2, PGK1, PGRMC1, PKIB, PKM, PLEKHB2, PLPPR3, PLXNC1, PRDX1, PRDX4, PRDX6, PSMB3, PTGES3, PTN, RAB5A, RAP1B, RBFOX1, RCN2, RFX4, RIC3, RNASEK, RPL13, RPS3A, RRP7A, SARAF, SAT1, SDC2, SDCBP, SEC31A, SELENOM, SERF2, SFRP2, SH3BP5, SHISA9, SMS, SOD1, SORCS1, SPINT2, SPRY1, SRP14, TAGLN3, TBL1X, TGIF1, TLE1, TLE4, TM2D1, TM2D3, TM7SF2, TMED4, TMED9, TMEM14C, TMEM59, TNPO1, TPBG, TPM1, TRH, TRPM3, TSTD1, TUBA1A, TUBA1B, TUSC3, TXNDC12, UBB, UBL5, UBXN4, UCHL1, VIM, XRRA1, ZIC2, ZIM2, ZNF208, ZNF506, ZNF528, ZNF578, ZNF587, ZNF667

Column: 41467_2025_62187_MOESM4_ESM.xlsx-Choroid-Down_in_patient
Genes (429): ABCA4, ABCC4, ACAT2, ACIN1, ACSS1, ADAMTS18, ADAMTS9, ADGRG1, ADRA2A, AFDN, AGL, AMD1, ANKMY2, AQP5, ARGLU1, ARHGAP18, ARHGAP20, ARHGAP29, ARNT2, ARVCF, ASPM, ASXL1, ASXL3, ATAD2, ATAD3B, ATAD5, ATF4, ATM, ATP1B1, ATP2B2, ATP2C1, ATP5MC1, ATP6V0A1, BAIAP2, BCAM, BCL11B, BEX5, BIRC5, BRCA1, BRD2, BRINP2, BUB1B, C1QTNF4, C1R, CACHD1, CALR, CAMK1D, CAPG, CBX3, CBX4, CCDC47, CCDC88A, CCK, CCN1, CCNA2, CCNB2, CCNL1, CDC14A, CDC20, CDC42EP3, CDC45, CDCA2, CDH4, CDK12, CDKN3, CEBPZ, CELF2, CENPA, CENPF, CENPH, CENPM, CENPU, CEP126, CEP15, CEP70, CFD, CHD1, CHMP3, CKB, CKS2, CLDN10, CLDN5, CLGN, CLK4, CLSPN, CLSTN2, CMC2, COL21A1, COL9A2, COMT, CPEB2, CPXM1, CTBP2, CTSF, CTXND1, CWF19L2, CYB5B, CYP51A1, DDX17, DDX21, DDX3Y, DDX46, DDX55, DGCR8, DHCR24, DHCR7, DHX36, DIAPH3, DMRTA2, DOT1L, DPYSL2, DSCC1, DYNC2I1, E2F1, EBP, ECEL1, ECHDC1, EDIL3, EFEMP2, EGR1, EIF1AY, EMX2, FADS1, FADS2, FAM110B, FAM133B, FAM161A, FAM171B, FAM184B, FAM241B, FAM89A, FANCA, FBXW7, FCHSD2, FDFT1, FDPS, FEZF2, FGF13, FGFR2, FGFR3, FKBP3, FMR1, FOS, FRG1, FRMD4B, FSD1L, FSTL4, FXYD6, FYB2, GALNT18, GAS7, GCC2, GET3, GINS2, GNAI1, GNAO1, GP1BB, GPC2, GPM6A, GPR171, GTF2H2C, GTF2I, GTSE1, GULP1, H1-10, H1-2, H1-4, H4C3, HDAC9, HELLS, HERC2, HES1, HJURP, HLA-B, HLA-C, HMGCR, HOPX, HPS5, HSD17B7, HSPA2, HTR2C, ID2, IDI1, IER2, IFI27L1, IFRD1, IGF1, IGSF10, IGSF9, ILF3, KCTD12, KIAA0408, KIF23, KIFC1, KLF6, KPNA2, KTN1, LAMB1, LDB2, LDLR, LGI1, LINGO1, LMO2, LPCAT4, LRRN2, LRRTM3, LUC7L3, LY6H, LZTR1, MARK1, MAT2A, MCL1, MCUB, MED12L, MKI67, MPC1, MPP2, MPPED2, MRPL40, MSH6, MSI2, MSX1, MT-CO1, MT-CO2, MT-ND3, MTCL3, MTUS2, MXD3, NABP1, NAIP, NCAPG, NDC80, NDNF, NEFM, NEK2, NFIA, NFIB, NHSL1, NKAIN4, NKTR, NMB, NMU, NOP58, NPHP1, NPNT, NR2F1, NR4A1, NR4A2, NT5DC2, NTNG1, NUF2, NUSAP1, OIP5, OSBP2, OSBPL11, PAK5, PALMD, PAXBP1, PCDH15, PCLAF, PCLO, PCP4, PCSK2, PDGFC, PDS5B, PEA15, PI4KA, PIK3C3, PIK3R3, PILRB, PKDCC, PLCG2, PLD5, PLS3, PLXDC2, PM20D2, PNRC1, PODXL2, POLR2J3, POLR3K, PPM1L, PPP1R16A, PPP2R2B, PRDM5, PREPL, PRH1, PRKCA, PRP4K, PRPF40A, PRSS12, PSAT1, PSMB8, PSMB9, PTGDS, PTPRB, PTPRK, PTX3, PURG, PVR, QPCT, RAB11FIP2, RAMP1, RAMP2, RANBP1, RB1, RBM28, RBMS3, REC8, RELL2, RGMB, RNF145, RNF169, RPL10, RPL41, RPLP1, RPRM, RPS12, RPS21, RPS4Y1, RRM1, RRM2, RSBN1L, RSPO2, RUNX1T1, S1PR3, SAMD1, SCD, SCML1, SDF2L1, SENP6, SESN3, SFPQ, SGO1, SGO2, SHISA3, SLC15A4, SLC17A8, SLC20A1, SLC25A1, SLC25A36, SLC29A4, SLC35A3, SLC35F5, SLC39A4, SLC5A3, SLC7A8, SLCO3A1, SMC4, SMC5, SMTN, SNTG1, SON, SOX1, SOX2, SOX5, SPC24, SQLE, SRRT, SRSF1, SRSF12, SRSF3, SRSF6, SSTR2, ST3GAL1, ST8SIA4, STAT3, STIM2, STMN3, STRA6, SULF1, SYNE2, SYP, SYT1, TAF1D, TBC1D19, THAP7, THEM6, TIMP3, TLE2, TLE3, TMEM108, TMEM121, TMEM185A, TMEM237, TMEM59L, TMPO, TMSB15A, TNRC18, TOP2A, TP53BP1, TPRN, TRAK2, TRIM67, TROAP, TSHZ2, TSPO, TUBB3, TUT4, TXNRD2, UBE2C, UBE2G2, UFD1, UPF3A, USP16, USP9Y, VAT1L, VPS53, WNT2B, WNT5A, WNT5B, WSB1, WSCD1, XPA, YBX1, ZDBF2, ZFP36L2, ZGRF1, ZNF248, ZNF37A, ZNF503, ZNF544, ZNF559, ZNF568, ZNF609, ZNF726, ZNF738, ZNF814, ZNF92, ZWINT

Column: 41467_2025_62187_MOESM6_ESM.xlsx-RG-DIV-Up_in_patient
Genes (122): APC, ARL4C, B2M, BASP1, BEX2, BEX4, BORCS5, CAMK2N1, CD63, CDCA7L, CDON, CHL1, CKAP2, CPEB4, DACH1, DAZAP1, DBI, DCX, DHPS, DMRTA2, DNER, DPP6, DTNA, EIF1AX, ELAVL4, EMID1, EPC1, ESR2, FABP7, FHOD3, FOXG1, GAS1, GATD3, GOLGA8A, GSPT2, H1-0, H1-1, H2AC14, H2AC16, H2BC3, H3C3, HLA-B, HLA-C, HOPX, IGFBP2, INSM1, ITGB8, JMJD1C, KAT6B, KHDRBS3, KTN1, LHX2, LIPG, LNPK, LRATD1, LRPAP1, LRRC3B, LUC7L3, MAGED2, MAGI2, MAP7D3, MEIS2, MPHOSPH9, MRPL42, MT-CYB, MTRFR, NCAM1, NCKAP5, NFIA, NFIB, NKAIN3, NMRAL1, NRG2, NSG1, OTX1, PABPC1, PAN2, PDE8B, PDGFD, PEG3, PKIA, PKIB, PLCG2, PLXNC1, PPP1CB, PRKCA, PRKDC, RASGRP1, RGS7, RPL27, RTN1, SETBP1, SLC1A2, SLC35A3, SLC35F1, SLCO5A1, SMAD1, SMAD9, SOX11, SOX3, SRGAP2B, STK17A, SYAP1, SYT1, TCEAL7, TCEAL9, TCF4, TFAP2C, THY1, TMEM132B, TRA2B, TRIM24, TRIM33, VCAN, WDR41, WSB1, XRRA1, ZBTB20, ZFHX4, ZMAT1, ZNF880, ZRANB2

Column: 41467_2025_62187_MOESM6_ESM.xlsx-RG-DIV-Down_in_patient
Genes (113): ADAT2, ANXA2, ATP1A1, ATP1B3, C22orf39, CALD1, CALM2, CCDC85B, CCND1, CDC45, CENPU, CNTFR, COMT, CRKL, CTSF, CXCL14, CYSTM1, DGCR6L, DGCR8, DLK1, DPPA4, DST, EIF1AY, ENDOD1, FABP5, FAM107A, FAM181A, FAM89A, FUCA2, GADD45B, GINM1, GNAS, GNPDA1, GTF2H2, HAP1, HES6, HINT1, HSP90AA1, HSPA2, HTRA1, ID1, IGF2BP2, IGFBP7, ILDR2, IMPA2, IQGAP1, JUNB, KCNN3, KLHL22, LDHA, LIX1, LOC102724594, LTBP4, LZTR1, MED15, MGST1, MRPL36, MRPL40, MT3, NES, NKAIN4, NMU, NNAT, NPC2, NR2F2, NTRK2, OAZ1, P3H4, PBK, PGRMC1, PHPT1, PI4KA, PIR, PLAAT3, PLEKHJ1, PMP2, POLR3K, PPIA, PTGDS, RACK1, RANBP1, REC8, RNPEP, RPL12, RPL13A, RPL37, RPL39L, RPS4Y1, RPS9, RTN4R, RWDD3, SEC11C, SFRP2, SIX3, SLC25A1, SLC25A48, SNAP29, SNRPN, SRA1, SVIL, SYNM, TAGLN2, TEDC1, THAP7, TMEM121, TMEM158, TXNRD2, UFD1, USP9Y, VAT1, VDAC1, ZNF37A, ZNF726

Column: 41467_2025_62187_MOESM6_ESM.xlsx-IPC-nEN-up_in_patient
Genes (87): ACTR6, ADCYAP1, AFDN, AKT3, APEX1, ARL4D, ASIC1, BCL11A, CACNA2D1, CCNG2, CCNL1, CDC37, CDK2AP1, CECR2, COL9A2, DAD1, DPP6, EEF1A1, EMSY, EMX2, EOMES, FABP7, FUT9, GADD45G, GSE1, H1-0, H3-3A, HMGB3, HNRNPA0, HNRNPC, IGFBP2, KAT6B, KLHL35, LEMD1, LEPROT, LHX2, LRP8, LZTS1, MARCKS, MDM4, MEX3A, MEX3B, MPPED2, MT-ND4, NEUROD1, NFIA, NFIB, NFIX, NHLH1, PCDHB2, PEG3, PHF14, PHF20L1, PHF6, PLCG2, POU3F2, PTBP3, PTMS, RALGDS, RASGRP1, RBP1, RCOR2, RIC3, RND3, SETBP1, SF3A3, SFPQ, SHTN1, SMOC1, SOX11, SOX4, SPTBN2, SRGAP2B, SRGAP3, ST8SIA2, STMN1, SYNE2, SYT1, TMSB15A, TMSB4X, TMTC2, WSB1, ZBTB20, ZNF124, ZNF286A, ZNF454, ZNF880

Column: 41467_2025_62187_MOESM6_ESM.xlsx-IPC-nEN-Down_in_patient
Genes (116): ADRA2A, AHI1, AKAP12, ARF4, ATG101, ATP1B1, ATP5MC1, ATP5MJ, ATP6AP2, ATP6V0B, BEX5, BRI3, BTG3, C22orf39, CADM1, CBX4, CCDC85B, CCT5, CDC42, CDKN2D, CELF4, CHODL, CHRNB1, CKB, CMC2, CNTFR, COMT, DDIT3, DDRGK1, DEF8, EIF1, EIF3I, ELOVL4, FRRS1L, GABRG2, GAP43, GET1, GHITM, GP1BB, GRID2, HSP90AA1, HSP90AB1, IAH1, ID3, JARID2, JMJD6, KCNG1, KIF3A, KRAS, LY6H, MADD, MDH1, MDH2, MEIS1, MRPL18, MRPL40, NDUFB6, NEFM, NNAT, NOG, NOL7, NOP56, NR2F1, NR2F2, OAZ1, PAFAH1B3, PAPPA, PCDH10, PCMT1, PCSK1N, PI4KA, PJA2, PNMA2, PPP2R2B, PSMB7, RAB14, RAB2A, RALYL, RANBP1, RCAN2, RCN1, RELN, RHEB, RIPOR2, RNASET2, RTN4R, SCG2, SERP2, SIGIRR, SLC38A1, SLC3A2, SNAP25, SNCA, SNX10, SRPK2, ST6GAL2, STIP1, SYNJ2, SYT13, SYT4, TBCA, TECR, TIMM17B, TMED3, TMEM121, TMEM208, TRMT112, TSC22D1, TSPAN13, TTC9B, UCHL1, UFD1, UQCRFS1, YWHAH, ZCRB1, ZNF248

Column: 41467_2025_62187_MOESM6_ESM.xlsx-nEN-early-up_in_patient
Genes (38): ANK2, BEX2, BEX4, CD24, CPE, CSNK1E, DPP6, EVL, FNBP1L, FZD3, GAPDH, GNAO1, GNG3, HIPK2, LDOC1, MATCAP1, NFIB, PAFAH1B1, PHF6, POU3F2, RBPJ, RCN2, RIC3, RPS4Y1, SESN1, SOX4, SRRM4, STMN2, SVBP, TCEAL4, TCEAL7, TCEAL9, TUBB2B, TUSC1, USP9Y, WSB1, ZNF286A, ZNF292

Column: 41467_2025_62187_MOESM6_ESM.xlsx-nEN-early-Down_in_patient
Genes (70): ACBD6, ANKRD11, ARF4, ARHGAP21, ATP1B3, ATP6V0B, AURKAIP1, C12orf57, CCBE1, CCDC124, CFLAR, CHMP2A, CLIC1, COPE, CRYAB, CTSC, DDX39A, FAM43A, GLRB, GNAI1, H1-10, H1-2, HDLBP, HEBP2, HES6, HPCA, ID2, IER3, KCND2, KCNK12, LRRC59, MDH1, MRPL12, MRPL40, MRPS7, NAPRT, NBDY, NCKAP5, NEO1, NIPAL3, NR2F1, NR2F2, NRN1, PDHA1, PHGDH, PHPT1, PI4KA, PIGH, PIN4, PPIL3, PPP2R2B, PSMB5, RANBP1, RGS16, SAT1, SEPTIN5, SNCA, SNF8, ST3GAL6, ST6GALNAC5, TECR, THAP7, TMEM121, TNNT1, TPT1, TRMT112, TSPAN13, TUFM, UFD1, VSTM2B

Column: 41467_2025_62187_MOESM6_ESM.xlsx-nEN-late-Up_in_patient
Genes (18): BCL11A, BCL11B, DDX17, DDX5, DPP6, FABP7, FZD3, GAPDH, HNRNPA0, NRXN1, PNISR, PUS7L, SCG3, SOX4, SRRM4, TUBB2B, USP9Y, WSB1

Column: 41467_2025_62187_MOESM6_ESM.xlsx-nEN-late-Down_in_patient
Genes (46): ARL6IP1, ATP6V0B, BRINP1, CEND1, CISD2, COPE, DYNLL1, FAM43A, FGFR2, H1-2, HEBP2, HES6, HPCA, HSD17B10, HSP90AA1, HSPA8, ID2, IFI27L1, KCNQ3, MPPED1, MRFAP1, MRPL40, NLGN4X, NR2F1, NR2F2, PCDH8, PI4KA, PMP2, PPP2R2B, PRELID1, RANBP1, SAT1, SELENOM, SEZ6L, SLC44A5, SNAP29, SNCA, TBX3, TCEAL5, TRMT112, TSPO, UCP2, UFD1, VCAN, VSTM2B, ZNF248

Column: 41467_2025_62187_MOESM6_ESM.xlsx-EN-Up_in_patient
Genes (356): ADGRL3, ADRA2A, AFF3, AHDC1, ANK2, ANKRD12, ANO4, ARHGAP20, ARHGAP33, ARID1B, ARK2C, ARL4C, ARL4D, ATAT1, ATP1B2, ATP2B1, ATP2B2, ATXN2L, AUTS2, B3GALNT2, B3GNT2, BACH2, BCL6, BEX2, BEX4, BHLHE22, BOD1L1, BRD10, BRD9, BRWD1, C11orf96, C5orf24, CACNA1A, CACNB4, CADM3, CAPRIN1, CCDC112, CCDC14, CCDC144A, CCDC171, CCDC71L, CCN3, CCNG2, CD24, CD46, CDH11, CDH8, CDKL5, CDKN1B, CENPC, CERS6, CHRM3, CNKSR2, CNOT2, CNTN1, CNTN2, CNTN3, CNTN4, COL6A1, COL9A3, CPE, CRYZL1, CSMD3, CSRP2, CTTNBP2, CYRIB, DCX, DDHD1, DDX18, DDX3X, DDX5, DLG2, DLGAP1, DNM3, DOCK9, DOK5, DOP1B, DPP6, DPYSL3, DSEL, DUOX1, DYNC1I2, DYRK2, EEF1A1, EIF1B, ELAPOR1, ELMOD1, EML1, EPHA4, EPHB2, EPS8, ERICH1, ERO1B, EXOC1, EXOG, EZH2, FABP7, FARP1, FEM1C, FGF9, FJX1, FLRT2, FOXG1, FOXP1, FRMD4B, FZD3, GAPDH, GAREM1, GDI2, GJC1, GLRA2, GOLGA8A, GOLGA8B, GPATCH2L, GPM6A, GPM6B, GPR137C, GPR85, GPSM2, GRIA3, GRIA4, GRIN2B, HERC4, HIP1R, HRH2, HS3ST1, HYCC1, ICA1L, ID2, IER5, IER5L, IFT20, IGFBP2, INHBA, INTS10, JMJD1C, KAT6B, KATNBL1, KDM6B, KLF7, KLF9, LBR, LDB2, LMO3, LMO4, LMO7, LPCAT4, LRRC40, LRRC7, LRRTM2, LSAMP, LUC7L3, MACF1, MAP1B, MAPT, MATCAP1, MDGA1, MDM4, MED13L, MEF2C, MEIS2, MEMO1, MEX3A, MEX3B, MIDN, MN1, MPHOSPH9, MRPL42, MT-ATP6, MT-CO3, MT-CYB, MT-ND4, MTF2, MTR, MXI1, MYCN, MYO6, MYT1L, NACA, NARF, NCK2, NECTIN3, NEDD4L, NEDD9, NEGR1, NEK5, NELL2, NEUROD2, NEUROD6, NEUROG2, NFASC, NFIB, NFIX, NHSL1, NKAIN2, NKTR, NONO, NOVA1, NR2C1, NSG2, NSRP1, NT5C3A, NTRK3, OGA, PALMD, PARP2, PCDH7, PCDHB2, PCDHGB6, PCNX1, PCSK1N, PDE7A, PEG3, PELI2, PEX5L, PGK1, PHF6, PIK3R1, PIK3R3, PLAGL1, PLK2, PLPPR4, PLXNA4, PMEPA1, PNISR, POU2F2, POU3F2, POU3F3, PPIL2, PRH1, PRSS23, PTMA, PTPN2, PTPRO, PTPRZ1, PUS7L, RAB6A, RALGAPA1, RASSF2, RBFA, RBFOX1, RBFOX3, RBM3, RBM33, RBMX, RBP1, RBPJ, RCAN1, RDH11, RIMBP2, RND3, RNF24, RNMT, RORB, RPL26, RPL3, RPRM, RPS23, RTF1, SAP30, SAT1, SATB2, SCRG1, SEMA7A, SERPINE2, SHTN1, SIAH1, SLA, SLC35F1, SLC6A6, SLITRK1, SLITRK5, SNRPF, SNX7, SOBP, SOX11, SOX4, SOX5, SPCS2, SPOCK1, SQLE, SRCIN1, SRGAP1, SRGAP3, SRRM4, SSBP2, SSBP3, SSR2, SSTR2, ST3GAL1, STK32B, STMN1, STMN2, SYBU, SYF2, SYNC, TAF1D, TAFA1, TCEAL7, TCEAL9, TCF4, TIAM2, TLE3, TM2D3, TMEM108, TMEM132B, TMSB4X, TNIK, TOX3, TRIM24, TRMT9B, TUBB, TUBB3, TXNIP, UACA, UBA6, VANGL2, VEGFA, VEZT, WSB1, XRRA1, YBX1, ZBTB18, ZBTB20, ZBTB34, ZBTB35, ZC2HC1A, ZEB2, ZFYVE16, ZMIZ1, ZNF124, ZNF286A, ZNF292, ZNF300, ZNF397, ZNF428, ZNF430, ZNF431, ZNF471, ZNF493, ZNF519, ZNF528, ZNF578, ZNF583, ZNF652, ZNF667, ZNF680, ZNF706, ZNF714, ZNF717, ZNF738, ZNF804A, ZNF83, ZNF880, ZNF91, ZRANB2

Column: 41467_2025_62187_MOESM6_ESM.xlsx-EN-Down_in_patient
Genes (394): AAK1, ABHD14A, ACAP2, ACP1, ACTR10, ADCY2, ADGRB3, AEBP1, AHI1, ALKAL2, AMPH, ANGPT1, ANKRD11, ANKRD30BL, ANTKMT, APCDD1, APLP2, ARG2, ARHGAP21, ARHGAP26, ARHGEF28, ARID5B, ARL4A, ARL6IP5, ASAH1, ATF5, ATP1B1, ATP5MF, ATP6V0B, ATP6V0C, ATP6V0E2, B3GLCT, B4GALT5, B4GAT1, BAIAP3, BARHL2, BAZ2B, BCL11A, BEX5, BRINP1, BTBD3, C1QTNF2, C1QTNF4, CACNG4, CADM1, CALB2, CALY, CAMK2D, CARTPT, CCNH, CD63, CD81, CDC42EP3, CDH18, CEND1, CHCHD2, CHD5, CHGA, CHODL, CHRNB1, CHST2, CITED2, CKB, CLCN4, CLIC1, CLSTN2, CLU, CNGB1, CNKSR3, CNTNAP2, CNTNAP3, CNTNAP3B, COMMD2, COMMD7, COMT, CRTAC1, CRYAB, CTSC, DAB1, DACH1, DAD1, DBN1, DCC, DDIT3, DDX24, DEK, DGCR6L, DIXDC1, DKK3, DMAP1, DNAJC12, DNER, DOC2B, DRC4, DYNLT1, EBF1, EBF2, EDIL3, EFNB2, EIF1AY, EIF5, EIF6, EOMES, EPB41L3, EPHA3, EXOSC4, FAM184B, FAM43A, FAM50B, FAT1, FDX2, FGF14, FGFR1, FIGNL1, FILIP1, FLRT3, FNDC5, FOXP2, FRRS1L, FRZB, FST, FSTL4, FSTL5, FTH1, GABRA1, GABRG2, GALNTL6, GET1, GET3, GJD2, GNAL, GOT1, GP1BB, GPLD1, GPR26, GPRC5B, GPS2, GRIA2, GRID2, GRM1, GRM7, GSPT1, GUCY1B1, H1-0, H1-10, H1-2, H1-4, H3-3B, H4C3, HACD3, HAGH, HDAC8, HECTD2, HLF, HMGN3, HNRNPA2B1, HNRNPM, HPCA, HS3ST5, HSPA1A, HSPA2, HSPH1, IAH1, ID3, IFI27L1, INAFM1, ITM2B, KCNJ3, KDELR1, KIF1A, KLF12, KLF6, KLHL4, KLHL42, KNOP1, LHFPL6, LHX1, LIMK2, LONRF2, LPIN1, LRRC24, LRRN1, LURAP1L, LUZP2, LY6H, LZTR1, MAB21L1, MAEA, MAGED2, MAGEF1, MAP7, MAP7D1, MAP9, MAPK10, MAPRE3, MARK1, MAZ, MDH1, MED15, MEIS1, MGAT4A, MRPL21, MRPL40, MRPL57, MRPS34, MRPS6, MT-CO1, MT-CO2, MTDH, MTMR2, MTX2, MXD4, MYLIP, N4BP2, NAA20, NAPG, NAPRT, NBDY, NCOA2, NDN, NDST3, NDST4, NDUFA11, NDUFB6, NEFL, NEUROD1, NHLH2, NME3, NNAT, NOP56, NPB, NPDC1, NR2F1, NR2F2, NR3C1, NRIP1, NRN1, NRP2, NTNG1, NUCB2, NXPH1, OCIAD2, OLFM1, OPRM1, OPTN, ORMDL1, P4HTM, PAK3, PAM, PAX6, PCBP3, PCDH10, PCDH11X, PCDH11Y, PCDH9, PCSK2, PDLIM4, PGP, PGRMC1, PI4KA, PIN4, PIP5KL1, PLD3, PNCK, PPIL3, PPP2R2B, PRCC, PRKAR1B, PRKG1, PRR16, PSAP, PSMD6, PSME2, PTHLH, PTPN4, PTPRG, PTTG1, QPCT, RAB3IP, RABEP1, RAD21, RALGPS2, RALYL, RANBP1, RASGRF1, RBMX2, RBP7, RCAN2, RDX, REC8, RELL2, RELN, RFNG, RIMS2, RIPOR2, RNASEH2C, RNF187, ROBO2, RPRML, RPS18, RPS4Y1, RSPO3, S100A6, SAMD3, SAMSN1, SCG5, SCN2A, SCOC, SCRN3, SECISBP2, SEL1L3, SEMA5B, SEMA6A, SENP6, SERP2, SH3RF1, SHISA2, SIGIRR, SIPA1, SKIDA1, SLC17A6, SLC25A4, SLC33A2, SLC35B1, SLC3A2, SLC4A7, SMC1A, SMOC2, SNAP25, SOCS2, SORBS2, SPOCK3, SPTBN4, SQSTM1, SRPK2, ST6GALNAC5, STAT3, STK17B, STK4, STOX2, SYNPR, SYT10, SYT4, TACC1, TCEAL2, TCF12, TCHH, TDRD6, TECR, THAP7, THRAP3, THSD7A, THUMPD3, TLN2, TMEFF2, TMEM121, TMEM163, TMEM33, TMEM35A, TMTC4, TNFAIP8, TPM1, TRIB1, TRIB2, TSG101, TSHZ2, TSPAN13, TSPYL5, TSTD1, TTC32, TTR, TUBA1B, TUBA4A, U2SURP, UBQLN2, UFD1, UFM1, USP44, VAT1L, VHL, VSTM2A, VWA5A, WASL, YWHAQ, ZDBF2, ZNF248, ZNF280D, ZNF302, ZNF32, ZNF37A, ZNF385B, ZNF439, ZNF483, ZNF608

Column: 41467_2025_62187_MOESM6_ESM.xlsx-RG-late-Up_in_patient
Genes (273): ABAT, ACYP2, ADD1, ADD3, AIF1L, AMER2, AMMECR1, ANGPTL1, AQP4, ARID1B, ATP11A, ATP1A2, BASP1, BBIP1, BCAN, BEX1, BEX2, BEX4, BICD1, BST2, C6orf62, CACNA2D1, CADM2, CADPS, CARHSP1, CASP3, CAT, CCDC88A, CDC14A, CDCA7, CDCA7L, CDH4, CDON, CELF2, CHL1, CLMB, CNGA3, COL4A5, COL4A6, CPEB4, CPNE5, CRMP1, CROT, CRYAB, CSDC2, CSPG5, DCX, DDX17, DDX39B, DDX5, DLGAP1, DNER, DPP6, DTNA, EEPD1, EFNB2, EIF4A3, EMC10, EMX2, EPC1, EPCIP, EPN2, EZR, FAM199X, FAM219A, FERMT2, FHOD3, FOSB, FOXG1, FSIP2, FSTL5, FUT9, FXYD6, FZD2, FZD3, GABBR1, GABBR2, GABRB1, GATD3, GATM, GCA, GNAO1, GNG3, GOLGA8A, GOLGA8B, GPC3, GPM6A, GRIN2C, GSTA4, GULP1, H1-0, HES4, HMGCS1, HMGN1, HMGN2, HNRNPA0, HNRNPH1, HNRNPM, HOPX, HSD17B12, HTR2A, HYCC1, HYI, IGFBP2, IP6K2, KAT6B, KCNH7, KHDRBS3, KLHDC8B, KTN1, LDOC1, LEMD1, LEPROT, LHX2, LIPG, LRATD1, LRP4, LRPAP1, LRRC3B, LRRC4B, LRRTM3, LSAMP, LUC7L3, LY6H, MAGI1, MAGI2, MAML2, MAP7, MAPK10, MARCKS, MAT2A, MEGF10, MEIS2, MESD, MGAT4C, MID1IP1, MOXD1, MPHOSPH9, MPPED2, MRC2, MSI2, MSMO1, MTRFR, MYO10, NAP1L1, NAV3, NCAM1, NCAN, NCKAP5, NEDD4L, NFIB, NIM1K, NKAIN3, NLRP1, NMD3, NREP, NRXN1, NRXN2, NTM, NUCLEOLIN, OGA, OTX1, PAG1, PAQR8, PBX1, PCDHB2, PDCD4, PDGFD, PDLIM3, PDRG1, PEA15, PEG3, PHGDH, PHYHIPL, PKIA, PKIB, PLAC9, PLPP3, PNMA1, PNN, PODXL2, PON2, POU3F1, PPIL4, PPP1CB, PPP2R2B, PRKCA, PRKDC, PSAT1, PTBP2, PTH2R, PTPRN2, PTPRZ1, PTTG1IP, QKI, RAB6A, RAB6B, RASGRP1, RASSF9, RDH11, RGS7, RIC3, ROBO1, RORB, RPL10, RPL13, RPS19, RPS23, RPS24, RSL1D1, RTN1, SC5D, SCRN1, SEC62, SEMA5A, SERBP1, SETBP1, SEZ6L, SF1, SFPQ, SLA, SLC15A2, SLC1A2, SLC35F1, SLC39A12, SLC7A11, SNRPD3, SON, SOX11, SOX3, SOX4, SPAG7, SPCS2, SPTAN1, SRGAP3, SRSF3, STK17A, STMN2, STMN4, SYNE1, SYNE2, SYT11, TCEAL7, TCEAL8, TCF4, TMEM108, TMEM132B, TMEM170A, TNRC6B, TRIM24, TRIM9, TTYH1, TTYH3, TUBA1A, UBL3, VAMP2, VAT1L, VCAN, WLS, WSB1, XRRA1, YAF2, YTHDC1, ZC2HC1A, ZFAND3, ZFHX4, ZIM2, ZNF302, ZNF454, ZNF483, ZNF770, ZNF880, ZRANB2

Column: 41467_2025_62187_MOESM6_ESM.xlsx-RG-late-Down_in_patient
Genes (310): AAMDC, ACSS1, ACTR3B, ADAMTS1, ADAMTS6, ADI1, AHSA1, AKAP12, ANXA1, ANXA2, APBB2, APOE, ARF1, ARG2, ARL6IP5, ASCL1, ATP1A1, ATP1B1, ATP1B3, BAMBI, BHLHE40, BLOC1S4, BLVRB, BSG, BTG1, BTG2, BTG3, C14orf119, C16orf86, C1QL1, C1orf21, C22orf39, CA14, CADM1, CALD1, CAMK2D, CCDC85B, CCL2, CCND1, CCT8, CD59, CD9, CDKN1A, CEBPD, CHPF, CISD2, CKS2, CLIC1, CNBP, CNIH4, CNTFR, COL11A2, COMT, COPE, CPNE1, CRKL, CRYL1, CST3, CTSF, CUTC, CXCL14, CXorf38, CYB5R1, CYSTM1, DBNDD2, DDB2, DDIT3, DDRGK1, DEK, DKK3, DNAJC12, DNASE2, DPPA4, DUSP1, EBPL, EEF1A1, EFHD2, EFTUD2, EGF, EIF1AY, EMC2, EMP3, ENY2, ETFB, EVA1A, EXOSC7, FAHD1, FAM107B, FAM89A, FBXO2, FDFT1, FEZ1, FRZB, FSCN1, FTH1, FUCA2, GABARAPL2, GADD45B, GAS6, GGH, GNPDA1, GOLGA4, GPX3, GSN, GSX2, GTF2H2, H1-10, H1-2, H1-3, H1-4, H2AC25, H2AC6, H2AJ, H2AZ1, HDIP1, HEXB, HIF3A, HILPDA, HLA-DRA, HM13, HMGXB3, HOOK2, HSD17B7, HSP90AA1, HSP90AB1, HSPA2, HTRA1, HYAL2, IARS2, ID1, ID3, IER5, IER5L, IFI27L1, IGFBP7, IGSF8, IMPA2, INTS10, IRS2, ITGB1, JAG1, JAM2, JUNB, KCNE4, KDELR1, KDM5B, LGALS3, LGALS3BP, LIX1, LNPEP, LPL, LTBP4, LYRM2, LZTR1, MCRIP2, MDH1, MED15, METRN, MGST1, MICA, MIF4GD, MOB3B, MRPL12, MRPL28, MRPL34, MRPL38, MRPL40, MRPL57, MRPS34, MRPS6, MT-CO2, MT-ND1, MT2A, MT3, MTCH1, MTDH, MYDGF, NAPRT, NAV2, NDFIP1, NDUFV2, NME3, NNAT, NPC2, NPRL3, NPY, NR2F1, NR2F2, NRCAM, NRP2, NTRK2, NUDT22, NUDT5, OAF, OBSL1, ORAI1, P3H4, P4HTM, PCDHGB6, PDHA1, PDLIM4, PGM2L1, PGRMC1, PHLDA1, PI4KA, PIR, PKM, PLAAT3, PLD3, PLIN2, PLS3, PMP2, POLR3K, PPP1R14A, PPP1R17, PRDX4, PRKAG2, PRRX1, PRSS23, PSAP, PSMA7, PSMB5, PSMD6, PTGDS, PTN, QPRT, RAB32, RANBP1, RASSF4, RBM24, RBM47, REC8, RGS16, RHOBTB3, RIPK2, RPL19, RPL6, RPS27, RRBP1, RRM2B, RTN4R, S100A11, SAT1, SCG2, SCP2, SCRG1, SDCBP2, SEC11C, SELENOM, SENP6, SERPINF1, SERTAD1, SERTAD4, SF3B2, SH3BGRL3, SIGIRR, SIX3, SLC10A4, SLC16A7, SLC25A1, SLC25A18, SLC25A33, SLC25A48, SLC2A3, SLC38A2, SLC39A1, SLC5A3, SLC75A1, SMIM29, SMS, SMTN, SNAP29, SNRPA1, SNRPN, SOCS3, SPATA13, SPP1, STAT3, SVIL, TAGLN2, TCIM, THAP7, TMEM121, TMEM158, TNFRSF10B, TRABD, TRAF4, TRIB1, TRMT2A, TRUB2, TSPYL2, TTR, TUBA1C, TUBA4A, TUBB6, TUBB8, UBE2K, UFD1, UQCC6, USE1, VAT1, VKORC1, VMP1, WDR83, WNT7B, YBX3, YWHAH, ZFP36, ZMAT3, ZMYND8

Column: 41467_2025_62187_MOESM6_ESM.xlsx-MGE-RG-Up_in_patient
Genes (56): ANOS1, APCDD1, AQP4, BCAN, CHL1, COL4A5, CROT, CSPG5, DAAM2, EBAG9, EEF1A1, FHL1, FUNDC1, FXYD6, GABBR2, GJA1, GLG1, GOLGA8A, GPM6A, GRIA3, IGFBP2, LAMP2, LMTK1, LRRC4B, LRRC4C, MAP7, NFIA, NFIB, NKAIN3, NSG1, NTN1, NTRK3, OTX2, PON2, PRNP, PRR5L, PTPRA, RADX, RPL34, RPL37, RPS5, SBF2, SERPINF1, SHISA3, SOX11, SPARC, SPARCL1, TC2N, TCEAL4, TCEAL7, TCEAL8, TOR1A, TXNIP, VCAM1, WSB1, WTIP

Column: 41467_2025_62187_MOESM6_ESM.xlsx-MGE-RG-primerid
Genes (38): ANXA2, ARL1, ARPC5, ATG101, BUB3, COMT, CXorf38, DGCR6L, EIF1AY, HES5, HSP90AA1, HSP90AB1, KDELR3, KIF5C, LDHA, LGALS3, MAL, MDH1, MRPL40, MYLK, NEDD8, NEFL, NPM1, NPY, NR2F1, NR2F2, OTUD5, PGRMC1, PPP1R14A, RANBP1, RARRES2, RASD1, RNASEH2C, RPL3, RPL36AL, SHTN1, THAP7, UFD1

Column: 41467_2025_62187_MOESM6_ESM.xlsx-MGE-IPC-primerid
Genes (123): ACTG1, ANP32B, ARL6IP1, ASPM, BIRC5, CALB2, CALM3, CAMK2N2, CDC20, CDCA7, CDH2, CDK1, CDKN3, CDON, CENPC, CENPF, CERS5, CHL1, CKS1B, COX8A, CSRP2, DAAM1, DCX, DLGAP5, ECT2, ESCO2, FABP7, FHL1, FRMD4A, GAPDH, GRIA2, GRIA3, GTSE1, H1-0, H1-1, H2AC16, H2AX, H2AZ1, H3C1, H3C2, HMGB1, HMGB2, HMGB3, HMGN2, HNRNPA0, HP1BP3, IGFBP2, KANSL1, KCNQ2, KIF11, KIF15, KIF20B, LRRN1, LRRTM3, MAD2L1, MARCKS, MARCKSL1, MKI67, MPHOSPH9, MRPL23, MT-CO1, MXD3, NAP1L1, NAV1, NAV3, NELL2, NRP1, NSA2, NUSAP1, ODF2L, PAK3, PBK, PDZRN4, PGK1, PHF5A, PIMREG, PKIA, PKIB, POU3F1, PPIH, PRC1, PRKDC, PRKRA, PSMD10, PTTG1, RBBP7, RBMX, RBP1, RNASEH2B, S100A10, SCGN, SFPQ, SGO2, SLC1A2, SMC4, SMS, SNRPB, SNTG1, SOX11, SP8, SPC25, STK17A, SYT1, TACC3, TCEAL4, TIAM2, TOP2A, TOX3, TPX2, TRIM59, TTK, TUBA1B, TUBB4B, UBE2C, UBE2S, UBE2T, VCAN, XRRA1, ZIC1, ZNF280D, ZNF300, ZNF506, ZNF519
